Paper: PMC11452347
Gene lists read by software from the paper's tables and supplementary files (Rummagene). Names were converted to human gene symbols, whatever the organism studied; row order is not kept.

Column: 41593_2024_1743_MOESM3_ESM.xlsx-18_-_CellChat_Results_-_cortex-pathway_name
Genes (18): AGRN CDH5 CHDH ERBB2 ESAM F11R FN1 IGF1 MPZ NCAM1 OCLN PECAM1 PROS1 PSAP PTN PTPRM VEGFA VTN
